Paper: PMC10339053
Source: Rummagene, which extracts columns of genes from supplementary tables. Genes are given as human symbols even where the study used another organism, and not in the table's order.

Column: mmc2.xlsx-S3_proteins_window_schemes-Unnamed_1
Caption: Supplemental Tables S1–S5
Genes (41): ACTB, AHSG, AMBP, APMAP, APOA1, APOA2, APOA4, APOB, APOC1, APOC2, APOC3, APOC4, APOD, APOE, APOF, APOH, APOL1, APOM, C1orf56, CAMP, CETP, HBB, HLA-B, IHH, LCAT, LPA, MMRN2, MRS2, PLTP, PON1, PON3, PPBP, SAA1, SAA2, SAA4, SCN2A, SELL, SERPINA1, SERPINF1, SERPINF2, SHH

Column: mmc2.xlsx-S4_proteins_HDL_in_Ecoli-Unnamed_1
Caption: Supplemental Tables S1–S5
Genes (47): AHSG, AMBP, APMAP, APOA1, APOA2, APOA4, APOA5, APOB, APOC1, APOC2, APOC3, APOC4, APOD, APOE, APOF, APOH, APOL1, APOM, BCR, C1orf56, C4BPA, CAMP, CETP, CNDP1, HBB, HLA-A, IHH, LCAT, LPA, MMRN2, MRS2, PCSK9, PLTP, PON1, PON3, PPBP, SAA1, SAA2, SAA4, SCN2A, SERPINA1, SERPINA10, SERPINF1, SERPINF2, SHH, TFPI, VCAM1

Column: mmc2.xlsx-S5_proteins_HDL_LDL_VLDL-Unnamed_1
Caption: Supplemental Tables S1–S5
Genes (48): AHSG, AMBP, APMAP, APOA1, APOA2, APOA4, APOA5, APOB, APOC1, APOC2, APOC3, APOC4, APOD, APOE, APOF, APOH, APOL1, APOM, C1orf56, C4BPA, CAMP, CD59, CETP, CNDP1, HBB, HLA-A, IHH, LCAT, LPA, MMRN2, MRS2, PCSK9, PLTP, PON1, PON3, PPBP, SAA1, SAA2, SAA4, SCN2A, SELL, SERPINA1, SERPINA10, SERPINF1, SERPINF2, SHH, TAF9, TFPI
